Paper: PMC11240661
Gene lists read by software from the paper's tables and supplementary files (Rummagene). Names were converted to human gene symbols, whatever the organism studied; row order is not kept.

Column: cancers-16-02335.nxml-Table_3-mRNA
Genes (8): PRKAB2, PRKAA1, PRKAA2, CLOCK, PER3, PER2, PRKAB1, PER1
